Gene lists read by software from the paper's tables and supplementary files (Rummagene). Names were converted to human gene symbols, whatever the organism studied; row order is not kept.

Genes (30): ARRB2, BMPR1B, BTK, CASP3, CD247, CD79A, FOS, FYN, GNAI1, GNAI3, HCK, INPP5D, ITGB2, LCK, LYN, MAPK13, MME, MMP9, PF4, PLCG2, PRKCD, PTK2B, PTPRC, PXN, SHC1, TUBA4A, VAV1, VCAN, VIM, ZAP70
Column: Data_Sheet_1.docx-0-SYMBOL
Caption: cross-validation. We found that the AUC value of the fivefold verification result is stable (**Supplementary Figure S1**)  Click here for additional data file

Genes (10): AKR1B1, CCND1, CEACAM1, CXCR4, EGR1, IL1B, IL6, SOCS3, TCF4, TIMP1
Column: Data_Sheet_1.docx-1-SYMBOL
Caption: cross-validation. We found that the AUC value of the fivefold verification result is stable (**Supplementary Figure S1**)  Click here for additional data file

Genes (10): CEBPA, EGR1, ETS1, IRF1, IRF2, IRF4, POU2F2, RUNX3, STAT4, XBP1
Column: fgene-12-653209.nxml--Symbol
Caption: the formation of periodontitis immunosuppressive microenvironment. By analyzing the topological properties of the network (**Table 2**)  Top 10 outdegree genes in the transcriptional regulatory network as key genesETS1EGR1RUNX3XBP1CEBPAIRF1IRF2POU2F2STAT4IRF4

Paper: PMC8033214
